Paper: PMC12254930
Gene lists read by software from the paper's tables and supplementary files (Rummagene). Names were converted to human gene symbols, whatever the organism studied; row order is not kept.

Column: 43018_2025_975_MOESM2_ESM.xlsx-Supplementary_table_4-gene_a
Genes (310): CD86 PRNP ADORA2A PDGFC PYY ICAM1 SEMA4G WNT11 IGFBP3 SEMA4A CNTF COL28A1 CHL1 GAL TAFA1 VEGFD COL4A3 CXCL10 NLGN2 COL4A5 C3 IL1B CXCL2 GDF11 PTHLH COL1A1 SPN MMP2 SELPLG COL4A4 SEMA4C COL7A1 LAMA2 NTN4 CDH2 TYROBP EFNB1 HFE AGRP TNFSF10 BMP4 ANGPT2 ALCAM VWF CXCL14 GAS6 CXCL16 CLSTN1 SEMA3E IL1RAP TNF TGFB1 CD160 COL16A1 CD34 LAMC1 F11R IL7 AGRN APLP2 NECTIN2 FTH1 COL18A1 BTLA CDH6 GDF10 NTF3 SEMA3A FGF10 VTN APP BMP2 PECAM1 ADM LPAR1 FGF1 ADORA1 COL22A1 CX3CL1 ENTPD1 COL20A1 NCAM1 TENM3 WNT7B IGF2 RELN CD44 TSLP CDH1 JAM3 RARRES2 TGFB3 IL34 CRLF2 CALCA CCL7 FLRT3 CSPG4 MPZL1 EDN1 DSG2 ADORA2B COL17A1 SEMA3C CLU SDC1 SEMA3F WNT4 PTPRC PSAP FGF7 SIRPA PLAUR CD80 EFNB2 TAFA5 CEACAM1 COL8A2 CD226 UTS2B TNFSF13B NECTIN1 CD177 WNT9A COL9A3 SLITRK6 EFNA1 IGF1 CXCL13 HGF CDH5 TNFSF9 CXCL12 LAMA3 COL5A2 PTPRF DHH CCL4 COL19A1 FN1 SEMA6A COL11A1 NECTIN3 COL6A1 BDNF CD47 CSF1 NLGN3 CXCL1 EREG SOSTDC1 COL4A6 COL2A1 PPIA MDK FBN1 SDC2 CADM1 SEMA5A CADM3 NTS PI16 NTN1 LRPAP1 EFNA3 CD93 WNT10A EPGN LCN2 COL4A1 LPAR2 DLL1 PVR CLSTN3 SELE L1CAM APOE CD276 PLAU CD320 DKK2 CD96 LGALS9 SEMA7A CD55 DLL4 PTPRS EFNA5 ADORA3 THBS2 TENM4 TGM2 CD274 JAG2 ESAM COL1A2 TGFB2 PTPRD COL13A1 CCL8 JAM2 CCL3 IL18 SPP1 COL6A2 LRRTM2 TENM2 CXCL3 PLXNB3 THBS1 RSPO3 GJA5 APOA1 EFNA4 CD200 CXCL9 SLITRK1 IL1RN COL3A1 COL24A1 F10 SLIT2 NPY GJC1 IL10 PF4 NXNL1 THY1 PDGFD LGALS3 COL14A1 WNT16 PODXL2 SLITRK3 FLRT1 ANGPT4 MSTN COL6A3 FGF2 WNT2 IFNG CD40LG COL27A1 LTB NRXN2 VCAM1 BMP7 CLCF1 TNFSF13 LRRTM3 OMD ADIPOQ CCL5 NGF TGFA IL33 DAG1 COL5A3 BMP6 JAG1 CCL11 TNFSF11 CCL2 APLN PDGFB VEGFC PTN NLGN1 LRRC4C EDN3 AREG FGFR4 COL12A1 PDGFA BMP5 CDH3 FGF9 VEGFB ICAM4 FLRT2 COL8A1 ANGPT1 PGF DSC1 CCL25 PODXL COL11A2 ANXA1 GJA1 WNT3 COL15A1 NRXN3 VEGFA COL5A1 COL4A2 NRXN1 CCL19 WNT5A OSM SEMA4D LRFN4 TNC ICAM2 GP1BA SLITRK5 CTSG COL6A6 HBEGF TNFSF12 SEMA6D

Column: 43018_2025_975_MOESM2_ESM.xlsx-Supplementary_table_4-gene_b
Genes (239): ACKR4 SFRP5 SLITRK3 CDH3 CDH6 DSC3 LRRC4C CMKLR2 MET NOTCH4 PTGER3 CLSTN1 CD38 SLITRK5 ADORA2B CYSLTR1 CD74 LGR4 TYROBP C5AR2 NPY1R SIRPA CDH2 ADGRG1 CXCR2 PTGER4 CLSTN3 EPHA1 NECTIN3 IL1RAPL1 DSG2 CD226 JAM3 VASN ENTPD1 SDC2 PLXNB3 NR1H3 SFRP1 PPARD ADRA1B PTH1R EPHB6 SEMA4D LRRTM2 PTPRZ1 HTR2B EPHA2 TGFBR3 UNC5B IFNGR1 EPHA7 LGR6 CXCR3 MRC1 PTPRC CADM4 TNFRSF13C EPHB2 ADGRL3 ADGRA2 HTR7 SFRP4 IGF2R EPHB1 PTPRD PLXNC1 NOTCH2 SLC22A17 CCR7 FLT4 CHL1 IGF1R FGFR3 EPHA4 NCAM1 CD80 AGRN EDNRB CSF1R RAMP3 NLGN2 HTR2A EDNRA PLAUR ADRA1A CCRL2 ESR1 PTGIR GJA1 ROR2 NRP1 CNR1 PECAM1 S1PR2 PVR PLXNB2 CX3CR1 ABCA1 SELP LRP6 C3AR1 NECTIN1 ADGRL2 NTRK2 APLNR SORL1 PLXNA4 FPR1 CADM1 SPN NECTIN2 CNR2 LRP5 TNFRSF14 ROR1 FGFR4 GJC1 EGFR PTPRF LTBR TNFRSF9 CXCR5 CD47 CD200R1 UTS2R CD44 TNFRSF10B NLGN3 TNFRSF13B ROBO1 BMPR1A KDR SIGLEC1 CD36 HRH1 PTGFR PLXNB1 GRIK2 ADORA2A ADRA2B TNFRSF12A L1CAM CMKLR1 TNFRSF1A ERBB2 ADORA3 AXL GRIA3 SORT1 CXCR4 AR SFRP2 GALR2 ACKR2 PPARG TNFRSF25 NOTCH1 MERTK ADORA1 EPB41L1 FPR2 SELL ITGAL CADM3 BSG VLDLR TNFRSF21 PDCD1 ESAM CTLA4 DPP4 RORA EPHB4 FRZB JAML ADGRL1 NRXN1 WIF1 CCR1 ACKR1 NECTIN4 HHIP NR1H2 SELE CD28 TFRC TEK CD177 CD96 GRIK3 LRP8 TMEM219 ADRB2 CD40 TYRO3 FGFR1 FGFR2 GJA5 MC5R CCR2 TREML2 ADGRE5 NTRK3 PTPRS GPR37L1 CDH5 TNFRSF11A CD22 CCR5 EPHB3 SLITRK1 NRXN3 GLG1 RORB DAG1 PPARA CD72 ADRB3 RORC CD6 IL1RAP NOTCH3 NRXN2 SCARA5 TBXA2R LTB4R2 P4HB NRP2 MPZL1 FLT1 ADGRG6 KLRG1 TNFRSF1B PDGFRA CXCR6 PDGFRB CCR4 PLXND1

Column: 43018_2025_975_MOESM2_ESM.xlsx-Supplementary_table_5-gene_a
Genes (103): BMP6 COL4A1 FGF9 DLL4 COL8A1 VEGFC MPZL1 LAMA3 EFNA5 PDGFB TGM2 CXCL1 THY1 COL5A1 CD93 COL6A1 NECTIN3 THBS1 ADORA2B COL5A3 CD320 SIRPA CADM3 LAMC1 LPAR1 TENM4 NRXN2 GDF11 IGF1 COL4A2 SEMA3A SEMA3C SEMA7A FLRT3 COL13A1 TGFB2 ADORA2A FBN1 JAG2 COL1A2 LRPAP1 GJA1 THBS2 CSPG4 VEGFA NECTIN2 DLL1 COL18A1 PDGFD SEMA6A NCAM1 LGALS3 VWF JAG1 SEMA3F COL4A5 APP CDH5 IGFBP3 JAM2 PLAU LGALS9 FN1 COL15A1 BMP4 TNFSF12 EDN1 FTH1 TNFSF10 CEACAM1 HBEGF SEMA4C CD55 PPIA TGFB3 COL3A1 PECAM1 ICAM1 ADIPOQ COL6A3 PGF TGFB1 FGF1 ADM EFNB2 COL16A1 EFNB1 ANGPT2 JAM3 ESAM COL1A1 EFNA1 PRNP CD34 COL12A1 GJC1 SELE COL5A2 COL6A2 VEGFB PLAUR CADM1 IGF2

Column: 43018_2025_975_MOESM2_ESM.xlsx-Supplementary_table_5-gene_b
Genes (67): PDGFRA RORA SELE NOTCH2 TNFRSF10B NRP1 FLT1 JAML GJA1 ENTPD1 NOTCH4 P4HB CDH5 ADGRE5 MERTK SELP IGF1R EDNRA PPARG GJC1 PLAUR RAMP3 ADGRL2 NOTCH1 NOTCH3 JAM3 NRP2 MPZL1 TMEM219 NECTIN3 DAG1 EPHB4 PDGFRB TNFRSF21 ADGRG1 EPHA2 VASN GJA5 PPARD ACKR1 SCARA5 EDNRB PTGER4 EPHA4 TEK IFNGR1 IGF2R FGFR1 RORC ADGRG6 PLXNB2 CD47 BSG TGFBR3 PVR CLSTN1 SORT1 ESAM CD38 GLG1 AR EGFR FGFR3 KDR TNFRSF12A CD36 FLT4

Column: 43018_2025_975_MOESM2_ESM.xlsx-Supplementary_table_6-ALT_ID
Genes (244): HSF4 MAX ZNF740 PAX3 MEIS2 RREB1 SP3 TCF3 IRF7 RXRG POU3F4 PRDM1 KLF14 TFAP4 ASCL1 CDX2 JUN TLX2 SP8 DUXA MYC ZNF143 CEBPG ZNF675 PPARD POU3F3 THRA POU2F1 SRY ARGFX MYCN HEY2 FOXK1 GABPA ZNF610 ETV5 FOXA2 USF1 HNF4A HEY1 FOXC2 HOXD9 ZNF680 UNCX TCF12 RARA MEIS1 ZFP14 JUND KLF15 FEV PROP1 FOS HNF1B ZNF320 NR6A1 IRF2 MEF2D ZNF257 NR5A1 MEF2C EGR4 FOXO6 BARX2 ZNF148 MEOX2 ARNT2 SATB1 FOXP2 ATF3 KLF2 KLF9 ZIM3 RFX5 TP63 RFX7 ZNF530 PHOX2B LHX2 SREBF2 HSF1 DMRTA1 ZNF784 BNC2 CREM ZNF263 ZKSCAN5 JUNB FOXI1 MYOG GSX1 KLF11 KLF10 MEF2B POU1F1 TCF7L1 POU2F2 TBP RAX MAZ NR2F1 LIN54 GATA6 PRDM9 SREBF1 SP2 FOXE1 FOXD2 ZNF281 ATF7 POU4F3 MLX EGR3 STAT3 TFE3 FOXK2 HES2 KLF4 THRB CTCFL CREB3L1 KLF6 OTX2 SOX18 EGR1 ZFP42 POU3F1 SPIC NFYA HES1 POU5F1B NR4A1 ZNF324 IRF4 ZNF93 ZBTB14 RXRB POU2F3 FOXC1 ELF3 NR2C1 ETV1 YY2 KLF17 MLXIPL NHLH1 EN1 ONECUT3 RFX2 PHOX2A USF2 HLF NR2C2 CDX4 SP4 DRGX PBX2 MNT KLF5 LMX1A ZNF76 POU4F2 IRF8 SOHLH2 FOXO4 TFDP1 KLF12 IRF9 ONECUT2 NR2F2 HOXB13 ZNF24 FOXD3 ESRRB CREB1 CUX2 VAX1 FOXA3 FOXN3 HNF1A KLF1 BHLHE41 ZNF669 SP9 ESRRA POU4F1 HSF2 FOXL1 DBP ELF1 ELK4 MAFF ETV4 TFEB ZNF701 SOX8 SPIB NFIL3 JDP2 HES5 KLF7 POU3F2 MEF2A FOXG1 NFYC KLF3 FOXB1 ZNF418 KLF16 MITF ZNF136 RORA ZNF454 BHLHE40 CREB3L4 NKX6-1 FOXP1 HOXA10 PBX1 TCFL5 ZNF384 ESR2 PATZ1 ZNF449 ZNF816 E2F6 SP5 ZNF135 RFX3 IRF3 EHF SP1 FOXF2 FOXA1 ZNF460 ZNF354A POU6F1 PITX2 ONECUT1 TFEC ZBTB7C SOX15 POU5F1 RFX1
